Source: Rummagene, which extracts columns of genes from supplementary tables. Genes are given as human symbols even where the study used another organism, and not in the table's order.

Genes (97): H4C4, H3C3, H3C15, H2BC3, H4C15, H4C16, H2AC7, H2BC6, H1-1, H1-7, H4C8, H2BC15, H3C1, H1-2, H2AJ, H3C13, H1-5, H2BC18, H2AC12, H2AC17, H2AC19, H2AC25, H2BC13, H2AC1, H3C4, H2AX, H2BC8, H4C14, H2BC4, H2BC11, H3Y2, H1-4, MACROH2A1, H2AC18, H3Y1, H2AB3, H2AZ2, H3C11, H2BC10, H2BC1, H2AC11, H2AZ1, H1-3, H2AC15, H4C1, CENPA, H2BC9, H3C6, H1-6, H2BC12, H2AC6, H3-4, H3C14, H2AC4, H4C13, H3C8, H2BC5, H2BW2, H3C10, H4C3, H4C9, H2BC12L, H4C12, H1-10, H3-7, H2AC8, H4C2, H2AC14, H2AC13, MACROH2A2, H3C2, H2BK1, H2BC7, H2AB2, H4C6, H3-5, H3C12, H2BW1, H2BC26, H2AP, H4C5, H1-8, H4C7, H2BN1, H2BC21, H2BC17, H3C7, H2AC16, H2AL3, H2AC20, H2BC14, H3-3A, H2AC21, H2AB1, H1-0, H3-3B, H4C11
Column: 13072_2022_467_MOESM2_ESM.xlsx-Sheet1-HGNC_symbol
Caption: table consists of 130 entries and is provided as an Additional File (Additional File **2**)  Additional file 2. List of human histone proteins from the Histone Sequence Database for every histone gene, the available set of transcript and coding sequence GENCODE annotations were obtained from the Ensembl 105 database. Next, only protein-coding transcripts identical between Ensembl automated annotation and HAVANA manual curation were retained. In those cases where several transcripts of one gene correspond to the same amino acid protein sequence, only one record was retained with preference given to those that match NCBI’s RefSeq annotation. For every histone gene the list includes the HGNC symbol, information about corresponding protein sequences, their length, accession numbers within NCBI and Ensembl resources, as well as a list of relevant literature references in the form of PubMed identifiers. For a few histone variant genes, the attribution to a certain histone variant class has not yet been clearly established in the literature; these are marked in the list by a question mark

Genes (94): H2BW2, H4C2, H1-2, H3C6, H2AC20, H1-8, H4C5, H2AC25, H2AC15, H4C4, H3C3, H4C11, H1-10, H3-3A, H2AC12, H3C13, H2BC6, H4C3, H1-5, H2BC15, H1-4, H2AJ, H2AP, MACROH2A2, H2BC11, H2AC21, H2AX, H2BC26, H3C2, H4C1, H2BC9, H4C8, H3C7, H2AC13, H1-6, H3-3B, H2BC5, H4C14, H3C8, H1-0, H4C12, MACROH2A1, H2BC14, H2BC8, H2AC1, H3C14, H2AB2, H2AB1, H2BC17, H3C4, H2AB3, H3C15, H2AC6, H2AC4, H2BC12, CENPA, H4C6, H2BC10, H2AC11, H2AZ1, H3C10, H3C11, H4C7, H2BK1, H2AC17, H3-4, H3C12, H2BC7, H2BC12L, H4C16, H3-7, H1-3, H4C13, H2BC4, H1-1, H3Y2, H2AC16, H2AC8, H4C9, H2AC7, H2AZ2, H2BC21, H3Y1, H2BW1, H1-7, H2AL3, H4C15, H2BC3, H3-5, H2AC14, H2BC1, H2BC18, H3C1, H2BC13
Column: 13072_2022_467_MOESM2_ESM.xlsx-Sheet1-Ensembl_gene_ID

Genes (10): H1-2, H1-5, H1-1, H1-6, H1-8, H1-4, H1-0, H1-10, H1-7, H1-3
Column: 13072_2022_Article_467.nxml--Variant_symbol
Caption: thus, named with the root symbol H4C# for “H4 clustered histone” for human (Table **9**)  Revised gene nomenclature for human histone H4 genesHGNC:4781HGNC:4789HGNC:4787HGNC:4782HGNC:4790HGNC:4783HGNC:4792HGNC:4788HGNC:4793HGNC:4786HGNC:4785HGNC:4784HGNC:4791HGNC:4794HGNC:29,607HGNC:20,510

Genes (15): H4C3, H4C1, H4C7, H4C4, H4C8, H4C11, H4C15, H4C14, H4C9, H4C13, H4C12, H4C6, H4C16, H4C5, H4C2
Column: 13072_2022_Article_467.nxml--HGNC_gene_symbol; 13072_2022_Article_467.nxml--Previous_symbol

Genes (13): H4C6, H4C3, H4C9, H4C14, H4C5, H4C1, H4C4, H4C2, H4C12, H4C11, H4C7, H4C13, H4C8
Column: 13072_2022_Article_467.nxml--HGNC_ID

Genes (90): H2AC16, H3C1, H2BC3, H2BC5, H4C4, H2AC4, H2AC12, H2AB3, MACROH2A2, H2AC20, H2BC12, H2AC25, H2BC8, H2AP, H2BC11, H2AC1, H2BC14, H3-3A, H1-5, H4C6, H4C9, H4C13, H2AB2, H2BK1, H2BC17, H4C12, H2AX, H3C11, H4C2, H2AC13, H1-8, H3C2, H3C13, H3C12, H2BC4, H1-1, H2AC15, MACROH2A1, H2BC10, H3-4, H1-2, H3C8, H1-0, H2AZ2, H4C16, H2AC19, H2AC11, H3-3B, H4C15, H2BC13, H3C6, H2AC6, H2BC26, H3C14, H4C11, H2AJ, H2AZ1, H4C8, H3C4, H2BW1, H2BC21, H2BC1, H2BC18, H2BC15, H1-7, H3C7, H1-3, H4C3, H2BC6, H2AB1, H2AC18, H2BC9, H2BW2, H4C7, H4C5, H1-4, H3C3, H4C14, H2AC14, H2BC7, H2AC7, H3C10, H2AC17, H3Y2, H1-6, H4C1, H2AC8, H1-10, H3C15, H2AC21
Column: 13072_2022_467_MOESM1_ESM.xlsx-Chimpanzee_histone_genes-Approved_symbol
Caption: identified human orthologs, using a combination of conserved gene order and sequence similarity (Fig. **1**)  Additional file 1. Gene nomenclature for chimpanzee, rhesus macaque, dog, cat, pig, horse and cattle histone genes. For each gene, the VGNC ID, gene symbol and gene name are provided. Where applicable, the HGNC ID for each orthologous human gene is listed. Full Symbol Reports for each gene can be accessed using these IDs at https://vertebrate.genenames.org/

Genes (91): H2BC26, H2AC8, H2BC15, H1-7, H3C14, H2BC9, H2AZ2, H3C15, H2AC12, H3-3A, H4C11, H4C9, H2AC15, H2AC16, H3Y2, H3C1, H2AC25, H1-3, H2BC17, H2AB1, H2AC19, H2AB2, H2BC21, H2AC11, H2BC12, H1-1, H4C7, H2AP, H2BC5, H1-6, H3-4, MACROH2A1, H3C13, H1-0, H3C6, H4C16, H2AC14, H4C3, H4C1, H4C4, H3-5, H2AC17, H2BW1, H2BC13, H2AJ, H1-2, H4C5, H2BW2, H2AC4, H1-4, H2AC18, H2BC1, H2AC7, H3C11, H2BC18, H4C13, H2AC13, H2AX, H1-10, H2AC1, H3C12, H1-5, H2AB3, H3C7, H1-8, H4C14, H2AC20, H2AC21, H2BC6, H2BC11, H2BC4, H3-3B, MACROH2A2, H2BC10, H2BK1, H2BC8, H3C3, H2BC14, H3C10, H4C8, H4C12, H3C2, H2AZ1, H2AC6, H4C6, H4C15, H2BC7, H2BC3, H4C2, H3C4, H3C8
Column: 13072_2022_467_MOESM1_ESM.xlsx-Chimpanzee_histone_genes-Human_gene_ortholog_HGNC_ID

Genes (86): H4C3, H4C5, H1-8, H3C7, H2AC16, H2AB1, H2BC8, H3C13, H3-3A, H2BC26, H2AC25, H4C11, H2BC14, H2AC20, H2AC12, H3Y1, H1-7, H3C2, H4C2, H1-1, H2BC3, H2BC7, H3-3B, H1-0, H2AC11, H1-10, H2BC18, H2BC10, H2BC17, H2AC21, H2AJ, H2BC12, H2AC7, H1-5, H3-4, H2AZ2, H2BC4, H2BW1, H2AC18, H2BC11, H2AC15, H2AC8, H2BC9, H3C6, H4C1, H2AX, H2AB2, H2AC14, H4C16, H3C15, H2AC1, H1-2, H3C11, H2BC21, H2AB3, H3C10, MACROH2A2, H2AC17, H4C9, H4C8, H2AC19, H3C8, MACROH2A1, H4C15, H4C14, H2BC15, H2BC1, H2AC6, H2BC13, H4C13, H1-6, H2AC4, H3C3, H2AP, H1-4, H4C6, H3C12, H4C12, H2BC6, H1-3, H3C1, H2AZ1, H4C4, H2BC5, H2BK1, H2AC13
Column: 13072_2022_467_MOESM1_ESM.xlsx-Macaque_histone_genes-Approved_symbol

Genes (88): H2BC18, H1-0, H4C14, H3-3A, H2AC13, H2BC26, H2AZ2, H4C6, H2BC14, H3C11, H2AC17, H2AC11, H3C2, H2AZ1, H2AC19, H2BC11, H2BC10, H2BW2, H4C3, H3C3, H1-2, H2AC14, H2AC6, H3-3B, H2AX, H4C16, H2AL3, H1-6, H2AB2, H2BC12, H3C6, H2BW1, H2AC16, H2BC9, H1-10, H1-3, H2AJ, H2BC13, H4C12, H3C13, H2AB1, H2AC7, H3C12, H2BC7, H2AC15, H2BK1, H2AB3, H4C1, H2AC20, H4C8, H3C7, H4C15, H3C15, H2BC17, H4C4, H3C10, H2AC18, H3Y1, H4C13, H3C8, H2BC3, H4C11, H1-4, H1-5, H2BC1, H4C2, H2AC21, H2BC4, H3-4, H2BC6, H1-8, H2AC4, H2AP, H1-7, H2AC25, H2BC8, MACROH2A2, H4C5, H2AC1, H2BC15, H4C9, H2AC8, H3C1, H2BC21, H2BC5, MACROH2A1, H2AC12, H1-1
Column: 13072_2022_467_MOESM1_ESM.xlsx-Macaque_histone_genes-Human_gene_ortholog_HGNC_ID

Genes (87): H2AC1, H3-3B, H4C2, H2BC12, H3C1, H2BC17, H2AC18, H1-3, H3C10, H1-0, H3C14, H3-3A, H4C4, H2AC11, H3C2, H2AC12, H2AC13, H2BW2, H2BC8, H3C6, H2AB3, H1-8, H2BC5, H4C7, H2AJ, MACROH2A2, H1-2, H2BC14, H4C13, H2BK1, H2AC25, H2AL3, H2AB1, H3C7, H2BC4, H2BC26, H3C15, H2AC19, H4C16, H3-4, H2BC18, H4C8, H2AC17, H2BC13, H4C11, H4C1, H4C6, H3C11, H2AZ2, H2BC7, H2AC14, H2BC6, H2BW1, H2AC16, H2AC6, H2AC21, H2AC4, H2BC1, H2BC10, H1-6, H3C8, H2BC11, H2AZ1, H1-4, H4C3, H2BC3, H2BC15, H2AC8, H2AC15, H4C14, H1-10, H2BC9, H2AC20, H3C3, MACROH2A1, H1-1, H3C13, H2BC21, H1-5, H3C4, H4C12, H2AP, H2AC7, H4C9, H1-7, H2AX, H3C12
Column: 13072_2022_467_MOESM1_ESM.xlsx-Dog_histone_genes-Approved_symbol; 13072_2022_467_MOESM1_ESM.xlsx-Dog_histone_genes-Human_gene_ortholog_HGNC_ID

Genes (81): MACROH2A2, H2AZ1, H2BK1, H2BC18, H4C8, H1-3, H2AC20, H3C7, H2AC15, H4C6, H2BC15, H2BC8, H4C16, H1-7, H3C1, H1-1, H3-3A, H4C12, H2AC1, H2BC9, H4C2, H2AX, H3-3B, H2AC13, H2BC12, H3C10, H1-10, H3C8, H2AZ2, H2AC19, MACROH2A1, H3C3, H2BW2, H2AC12, H4C9, H4C3, H2AC14, H2BC6, H3C11, H4C1, H2AC4, H2AB1, H2BC1, H4C14, H2BC13, H3C15, H1-2, H4C4, H2AC8, H1-4, H2AC21, H2AB3, H2BC11, H3C2, H2AP, H2BC21, H2AC6, H3C4, H4C11, H2BC17, H1-0, H2BC26, H2BC10, H1-8, H3C13, H2AC16, H2AB2, H4C13, H2BC4, H3C12, H2AC17, H2AC25, H2BC5, H1-6, H2BC14, H2BC3, H3-4, H1-5, H3C6, H2AC7, H2AJ
Column: 13072_2022_467_MOESM1_ESM.xlsx-Cat_histone_genes-Approved_symbol

Genes (83): H4C1, H4C11, H2AB3, H2BC8, MACROH2A2, H2AC6, H2BC26, H2AC15, H4C3, H2BC4, H2AC4, H3C2, H2BC11, MACROH2A1, H2AC16, H2BC13, H2BK1, H2AC21, H4C8, H4C12, H3C6, H1-5, H4C13, H1-3, H3C12, H1-2, H2BC5, H2BC18, H4C4, H2AB2, H2BC12, H3C8, H2BC17, H2AC25, H2AC11, H4C16, H3C3, H3C1, H2BC1, H3-3A, H3C4, H3-4, H1-0, H2BC14, H2AP, H2AZ1, H3C13, H2AC1, H2BC15, H1-4, H2AC7, H2AC12, H2AC8, H2AC14, H2AB1, H2BW2, H4C6, H2AX, H2BC21, H1-7, H2AC18, H2BC10, H4C9, H2AJ, H2BC9, H4C2, H1-6, H2AC20, H2AC13, H3C11, H2BC6, H2BC7, H4C14, H2AZ2, H3C7, H1-1, H1-10, H3C10, H1-8, H2AC17, H2BC3, H2AC19, H3-3B
Column: 13072_2022_467_MOESM1_ESM.xlsx-Cat_histone_genes-Human_gene_ortholog_HGNC_ID

Genes (73): H4C8, H2BC11, H3C6, H2AP, H2BC8, H2AC6, H3C10, MACROH2A1, H2AC4, H2AC16, H3C14, H3C8, H4C7, H2AC19, MACROH2A2, H2AC12, H2AC14, H2BC21, H3-4, H2BC18, H2AC18, H1-4, H3C1, H2AC8, H2BC26, H1-0, H2BC13, H2AC11, H2AB2, H2AC13, H2AC21, H3C12, H4C9, H2AB1, H3C4, H2BC5, H1-6, H2AJ, H1-7, H2AC15, H2AZ2, H3-3A, H1-8, H2BC14, H2BC15, H2AB3, H2AC17, H2AC25, H1-10, H2BC1, H2AZ1, H2BC9, H4C3, H2AC7, H2AL3, H1-2, H2AX, H2BK1, H2BC3, H1-3, H4C14, H2BC10, H1-1, H4C11, H2BC6, H3C15, H4C6, H3-3B, H2BC4, H2AC20, H2AC1, H1-5, H2BC12
Column: 13072_2022_467_MOESM1_ESM.xlsx-Pig_histone_genes-Approved_symbol

Genes (78): H1-3, H2AX, H4C2, H3C3, H2AC11, H4C14, H2BC18, H2AC20, H2AJ, H2BC14, H2BC17, H2AP, H2AC14, H2AZ2, H2BC5, H2AB3, H3C1, H1-8, H2AB2, H2AC21, H2AC1, H3C4, H2AC7, H2BC6, H2BC11, H4C16, H2AC18, H4C9, H4C8, H2BC9, H4C7, H1-10, MACROH2A1, H2BC1, H2AC19, H4C3, H1-2, H3C2, H3-3A, H4C11, H2AL3, H3-3B, H3C10, H2BC15, H1-6, H2BC4, H2AC16, H3C12, H1-1, H2AC17, H3C13, H2AB1, H2BK1, H4C6, H2AC6, H2BC13, H2BC8, H2AC4, H2BC26, H2AC13, H2BC3, H2AC8, H3C6, H2AC12, H1-0, MACROH2A2, H3C14, H1-4, H3C8, H2BC12, H2AZ1, H1-5, H2AC25, H3-4, H1-7, H2BC10, H2BC21, H2AC15
Column: 13072_2022_467_MOESM1_ESM.xlsx-Pig_histone_genes-Human_gene_ortholog_HGNC_ID

Genes (83): H4C13, H1-0, H4C14, H2AC8, H2AC25, H2AC14, H2AC20, H2AZ2, H3C6, H2BC15, H2BC13, H3C10, H2AC13, H2BC9, H3-3A, H4C8, H1-6, H1-1, MACROH2A1, H2BC6, H3C3, H2AC21, H2BC11, H2AP, H3-4, H3C8, H3C12, H2BW1, H3C4, H3C11, H3C2, H3-3B, H1-4, H2BC7, H3C13, H1-10, H2BC12, H2AB1, H2BC5, H4C9, H4C4, H2BC18, H4C1, H4C2, H4C11, H1-8, H3C14, H2AX, H4C12, H1-3, H4C15, H2AC19, H2BC17, H2AC16, H2AC11, H2BC14, H2AZ1, H1-2, H2AC6, H4C6, H2AJ, H2AB3, H2BC21, H3C15, H2AC7, H4C7, H4C3, H3C1, H2BC4, H2BW2, H2BC3, MACROH2A2, H2BK1, H2BC1, H2BC26, H2AC12, H1-5, H2AC4, H2BC10, H2AC15, H3C7, H2AC17, H2BC8
Column: 13072_2022_467_MOESM1_ESM.xlsx-Horse_histone_genes-Approved_symbol

Genes (87): H2BC4, H2BC1, H2BK1, H3C2, MACROH2A1, H3C6, H1-6, H1-3, H4C2, H4C14, H2BC18, H3C4, H3C8, H2BC9, H2BC12, H2AP, H4C16, H2AC14, H2BC26, H2BC14, H3C13, H2BC21, H1-5, H2BC5, H3C11, H2BC17, H2AC11, H1-7, H2BW1, H1-0, H2AC15, H2BC6, H3C1, H4C3, H2BC13, H1-4, H2BW2, H2AC18, H4C9, H2AJ, H2BC15, H2AC17, H2BC3, H2AC13, H2BC10, H2AC1, H2AZ2, H3C7, H4C7, H2AC16, H4C11, H2AX, H4C6, H4C12, H2AC12, H2AB1, H3C12, H2AB3, H2AC19, H4C1, H2AZ1, H3-3B, H3C10, H2AC20, H4C13, H2BC7, H3C14, H1-2, H2AC25, H4C8, H3-4, H2AC8, H2AC7, MACROH2A2, H1-10, H4C4, H4C15, H2BC8, H2BC11, H3C3, H2AC4, H2AC21, H1-8, H3C15, H2AC6, H3-3A, H1-1
Column: 13072_2022_467_MOESM1_ESM.xlsx-Horse_histone_genes-Human_gene_ortholog_HGNC_ID

Genes (81): H4C2, H2AB2, H1-4, H2AC4, H2BC14, H2AC25, H2AC6, H1-3, H4C4, H2BC4, H2BK1, H4C8, H1-1, H2BC13, H4C14, H1-5, H2BC6, H4C7, H1-0, H4C1, H2BC26, H2AZ1, H2AC12, H3C12, H2BC3, H1-6, H2AB1, H2AX, H1-10, H2AC17, H3C10, H2BC5, H4C12, H4C9, H2BC7, H1-2, H2AC11, H2AC1, H1-8, H3C7, H2BC10, H2AC8, H2BC11, H3C13, H2AC19, H3-3A, H2AC7, H2BC21, H2AC16, MACROH2A1, H2AC20, H2BC12, H2BC8, MACROH2A2, H3C4, H2BC18, H2AJ, H2BC1, H3C1, H2AC13, H4C11, H4C13, H2AL3, H2BC17, H2AC14, H4C3, H2BC9, H3C8, H3C6, H3C2, H3C3, H1-7, H2AC18, H2AC15, H3-3B, H3C14, H2BC15, H3-4, H2AC21, H2AZ2, H4C6
Column: 13072_2022_467_MOESM1_ESM.xlsx-Cattle_histone_genes-Approved_symbol

Genes (82): H1-4, H2BC15, H2BC26, H2BC3, H1-8, H2AJ, H4C4, H2AZ2, H2BC7, H2AC1, H4C3, H2AC6, H2BC14, H1-7, H2AC15, H2BC9, H2BC12, H4C6, H4C2, H2AB3, H3C1, H2BC4, H2AC21, H2BC8, H3-3A, H1-3, H2AC20, H2BC6, H4C14, H2AC12, H4C12, H2AC25, H2AZ1, H3C13, H4C7, H2BC17, H4C9, H2AB1, H3-3B, H1-6, H2AX, H4C13, H2AC11, H4C1, H3C12, H2AB2, H2AC17, H2BC21, H1-10, H3C8, H2AC7, H1-5, H1-0, H4C8, H2AL3, H3C4, H2BC11, H1-2, H3C2, MACROH2A2, H2BC18, H3C10, H2BC5, H3C14, H3-4, H2BC13, H2AC19, H2AC8, H4C16, H3C3, H2AC4, H2BC1, H2AC13, H4C11, H2AC16, H2AC14, H3C7, H2AC18, H2BC10, H3C6, H1-1, MACROH2A1
Column: 13072_2022_467_MOESM1_ESM.xlsx-Cattle_histone_genes-Human_gene_ortholog_HGNC_ID

Paper: PMC9526256
